Paper: PMC10870454 (part 3 of 5)
Source: Rummagene, which extracts columns of genes from supplementary tables. Genes are given as human symbols even where the study used another organism, and not in the table's order.

Column: 12974_2024_3037_MOESM4_ESM.xlsx-3D_DEGs_per_cluster-gene
Genes (2141): NRBF2, REPIN1, ZNRF2, SAMD9L, KLHL24, CD163L1, TYMP, PRKDC, TSPO, ATP5MC2, SRP68, ISG20, ATRN, INPP4A, KCTD12, KCNK6, LASP1, COMMD5, TIPRL, IKBKB, MMD, SLCO2B1, ZSWIM6, KLHDC3, PI4KA, SAMHD1, CACUL1, BACH1, TSPAN3, MYO9B, SLC38A10, ITGAM, P2RY6, CEP128, MAP3K3, BTG3, SNX27, ZNF580, ARMH3, VPS45, PTAR1, DIAPH1, AAK1, LPAR6, SPTAN1, SPEF2, RGCC, ZNF516, MROH1, IRS2, DTNBP1, CALR, TCERG1, SLC2A3, PRR14L, SRSF4, KDM1B, NUP188, SLFN11, PRXL2C, UXT, KDM5D, OAZ1, ENTPD6, EEA1, ANXA2, TBC1D13, PI4KB, ARHGAP18, DNAJC13, AK4, STK4, OAZ2, FRMD4B, APOL6, NR3C1, SNX19, SWAP70, SMNDC1, CSTA, INF2, CYFIP1, CSF3R, SMC2, CRLF3, CKAP4, GPR157, CDC50A, MAP2K3, UBE2Z, ALOX5AP, GAA, FTL, PSME4, ATP13A1, UBE2J1, CASC3, HSP90B1, CPNE1, EMILIN2, CXCL5, RHBDD2, TTLL12, IPO8, RAB13, MBOAT2, LATS1, PILRB, TMEM71, TRA2A, SNX8, LY6E, SLAMF7, C1orf122, ATG101, PER3, WSB1, PPP1R16B, CTSC, CLEC2D, TOB1, DCAF8, BAG1, DEF6, AFF4, RHOU, CCL13, ARL6IP5, SGTB, ANAPC4, AHCYL1, VAMP5, SKI, FBP1, TSPAN33, HECTD4, ZBTB1, PHYKPL, MAN2A1, SLC1A3, SNRNP200, MON2, BCL6, TMEM141, GCHFR, FEM1B, PYCARD, TBCEL, RAP2B, KPNA4, CTSA, DEPP1, ATP6V0D2, VCP, RELB, LMNB2, JAK1, TFPI2, EP300, TEX2, HCLS1, DICER1, PARP12, METRN, ZNRF1, HSPA6, USP24, TIMP2, SLC35E1, PFDN2, RENBP, ANXA1, CD163, SON, SAMSN1, USP12, ZKSCAN1, PSD4, AIF1, GPD2, PALLD, CAPZB, UTY, CHMP3, TFRC, SYF2, CDK13, TLR7, FSTL1, PPDPF, LRRFIP1, NDRG1, GCLC, FUBP1, SEC16A, UBE2D2, NINJ1, PIM1, C9orf72, PHF2, MBP, GABARAP, GPNMB, GSDME, TAPBP, NIN, PCGF3, KLC1, DCAF12, CCNA2, NCF4, TP53BP2, SPTSSA, VARS1, SLC2A9, TMEM273, FYRD1, UCP2, CDIPT, COPS2, TNK2, DMTF1, KIDINS220, LUC7L, PIK3R1, STOML2, SIN3B, ADSL, GRSF1, MAP3K8, MAT2A, INPPL1, TMEM176B, DCTN1, CHKA, DOCK1, TLN1, SEMA3C, NUCB2, ZFC3H1, ARHGAP15, LSM4, WDR26, CREBBP, TMC8, SLC38A6, TTC14, C2, NR4A3, ABHD12, CD300LF, KPNA2, AGO4, CRYBG1, ADD1, ASPH, PFN1, BCL9L, CLINT1, ADK, TMEM183A, ECPAS, LATS2, STK38L, MMADHC, PGD, THAP4, FAABTP, PRDX2, UBE2S, MAFK, ACO1, ARHGAP9, WDR11, RGS10, CDC20, PCM1, ABCD4, CEP120, RABGGTB, TMEM236, KIFC1, CEBPZ, CYRIB, PSRC1, ADAM9, ZGPAT, DEXI, KCNN1, NUAK2, KCMF1, PIK3C2A, NRP2, CYBA, ANKRD12, DSE, ENO2, PHF19, LAMTOR4, CHTOP, MSC, RASSF1, SLC12A8, YWHAZ, NABP1, RTN4, IL2RA, MKI67, NDUFB5, IRF2BPL, PTTG1, HMBOX1, CH25H, TMEM140, NOTCH1, TMEM259, POGZ, MIF, LTA4H, CNPY3, P2RY10, YY1, UBE2I, GHITM, THRAP3, TOMM70, CDK5RAP3, SREBF1, TMEM205, MOCS2, NBN, SP140L, NCOR2, CCL17, NRP1, PPP1R14A, PARP6, MAVS, KCTD7, TDRD3, NKTR, PCMTD2, MGAT5, RIPK2, MMP19, DUSP22, B4GALT1, PARP8, EHF, EIF1B, ATG4C, PTEN, USP25, OLFML3, HNMT, TNFRSF1B, COXFA4L3, FADS2, C3AR1, GM2A, CCDC170, ANTXR2, CREBZF, MATK, CORO1A, HSPD1, FYB1, DYNLT3, SLC27A3, SPECC1L, HPS1, PRDM1, DPP9, ARHGEF11, EFL1, SLC45A4, ESYT2, SGMS1, ENTPD4, LACC1, ZFYVE26, ARHGAP31, TANC2, RAPH1, KDM7A, ATP5F1B, NAAA, TMED7, VPS26A, AKAP10, ITGAL, CRIP1, LAD1, S100A10, SEL1L3, SET, NT5C2, HDGF, ZDHHC20, MYO18A, PLTP, RASSF2, CALCOCO1, FMNL1, TRIB3, RAB27A, IL3RA, HNRNPLL, GPC4, PLOD1, SETD3, SETD5, B3GNT5, EXOC1, SLC9A9, LRCH4, USP10, CXCL8, FGD2, PDHA1, ATF3, GNG10, SNTB1, NUMB, UGCG, SDHB, SRXN1, KDSR, TRAP1, ACTN1, RAB32, ZNF358, MITD1, OPTN, GRIPAP1, ABL2, ITGB3, FOS, ANKRD44, SPIRE1, PRR11, CCNB1, UQCRC1, INHBA, GPR34, KANSL1L, SRC, HPS4, ID3, ANKRD46, STUB1, PSMF1, VOPP1, SLC46A1, FLOT2, ME1, CDC42SE2, VAMP3, PKN2, PSD3, KIAA0232, TBC1D15, BEST1, JAK2, SYNGR2, VMP1, CLCC1, GTF2I, TNFRSF1A, ATRAID, FPR3, C1QB, PEDS1, SERPINA1, BCL2, CKS2, STAT6, MKNK1, DNTTIP2, ACE, CYBB, WDR43, MORC3, CNRIP1, ATOX1, RASAL2, TCP1, ZC3H7B, IL32, SLC29A3, EIF4EBP2, STXBP5, PSMD7, CNBP, ELAC2, SPG7, WARS1, SPI1, PPP6R2, ALDH2, TMX1, SLC11A1, LSS, COL6A1, MTHFR, PDHB, TMUB2, SASH3, DNM1, CSNK2A2, ABHD3, LILRB2, TATDN2, SBNO2, DYRK2, AKAP1, RBM5, SERTAD2, EVI5, ACP2, LGALS1, SH3BGRL2, CDK1, CLN3, NUP160, LPIN2, HSPH1, FER, DARS1, ID2, UQCRC2, BTBD7, OGA, HMOX1, GLRX, RELCH, ARAP2, NXF1, BOD1L1, RRBP1, PROB1, MAD2L1, CFLAR, SCARB1, CYBRD1, CIRBP, HERC2, TMEM33, TYMS, PRKCD, DPP4, RAPGEF1, IQGAP2, LRP8, TIPE3, IRF7, SCAF11, NOP53, SIRPB2, RIN2, SLC31A2, DOCK7, SHB, LMNA, FTH1, ADPGK, FNDC3B, NET1, BCCIP, ACAA1, TARBP1, FOXM1, ENGASE, KRIT1, PARP4, PIK3CG, SF3B2, PRXL2A, MARCKS, AMDHD2, MADD, IL10RA, SLC18B1, MMP9, RHOQ, LSP1, PABPC4, BDP1, SMIM20, GMIP, ARHGAP26, TBC1D9B, SLC49A4, ITPR3, VPS8, PHPT1, DENND3, BLTP2, WIPF1, BCLAF1, GLMP, XPC, PTP4A3, TCEAL9, VPS13B, WAS, AMBRA1, CYTH2, AQR, VAPA, NCOR1, SLA, FYN, S100A6, CPED1, ALOX15B, ZFP36L2, CAPZA2, PIM2, ST3GAL1, DNAJB1, ANXA11, MAN1C1, QPCT, KDM2A, SPN, ADRM1, MAP3K14, SETD1B, WNK1, SDC3, AKAP13, HJURP, ST8SIA4, TMEM219, SEC62, MS4A4A, KIF20A, CD14, GSK3A, EGR2, VAV3, PTGER4, DAXX, LMNB1, SOCS3, ZMYM2, TGFBR2, EFCAB14, JUN, CLEC4E, VDAC2, GATAD2B, ARSB, VPS13C, CMAS, MAP3K13, CA2, MYOF, CSF1R, CCL2, ZNF385A, ATP8B4, STX11, EEPD1, EMB, SELENOK, SQSTM1, MDM2, FGD4, EMP1, SPARC, THAP12, VAT1, TNFAIP3, CCDC50, UBE2D3, ATP6V0A2, HAPSTR1, COPRS, PHTF2, REV1, THADA, SEC11C, MTCL2, FABP5, PPM1F, CELSR1, JMJD1C, LRRC8C, TXLNA, BRD4, GNL3, RSRP1, GSTO1, PCDH12, TAP2, DOCK4, GTF3A, KIF23, COMT, IGFLR1, ZNF697, KLF4, STRIP2, TMEM176A, TNFSF12, NME4, N4BP2L2, CYB5A, CIMAP1B, ADORA2A, TM6SF1, NCAPD2, NDUFS4, GPR108, UBA2, HPS3, SIPA1L1, RERE, TBC1D2, UBA52, PEAK1, JUNB, CLN8, TAX1BP1, CSGALNACT2, SIN3A, MAPRE3, CD63, PFKP, DMXL2, FCGBP, UBAP1, AGRN, MARCKSL1, STEAP3, ZFHX3, LRP12, LMO4, IDH1, ZBTB7C, PSAP, LACTB, AFF1, PARVG, BBC3, BLTP1, UBTD2, ZNF267, PPIB, TNFRSF11B, EDEM2, HAVCR2, HACD3, CD36, GRINA, BCAT1, MED10, MMP14, CCNG1, BCL11A, QPRT, ATP6V1B2, RALA, TLR4, RAB3GAP1, RNF135, DHRS9, SETDB2, MYSM1, ATP9B, TMED2, GADD45B, SCP2, CPVL, FDX1, BLNK, CCNL1, CYC1, ZRANB2, NUDC, IL2RG, ITGA5, FRMD4A, AP2A2, NAB2, TGFBI, SLC39A6, CXCR4, ENPP2, PRPF38B, CCR7, SCARF1, GNAI2, INPP5D, CSTF3, COQ10B, TNIP2, CREM, POLR2H, GNA13, ZFTA, SLC31A1, ADIPOR1, TXNIP, GPCPD1, SNX1, TBC1D12, MXI1, TUBB4B, PLA2G4C, TMSB10, ARHGAP4, NAV1, RAB6A, CD9, ZNF217, TREM1, ADAP2, RHOF, NBPF26, SLC39A11, DNAJB2, ATP1A1, APP, IRF4, CMKLR1, RABGEF1, FAM111A, RIC1, LGALS3BP, FBXW5, CD52, CXCL16, LIPA, MOB3B, SYT11, HEXA, DNMT1, TRAF1, SNX3, AP3B1, CHCHD7, CTNND1, TNFSF4, MELTF, ST6GAL1, PRXL2B, MDM4, OS9, CSF2RB, MLF2, RCSD1, TBC1D14, RALBP1, AOAH, KMT2C, NPLOC4, CST3, FLT3, YTHDC2, PLD3, TBC1D9, UBR2, PTPN1, PLAAT3, BCL2A1, ATPAF1, CORO1C, ARSA, SMIM15, HOMER2, DHX38, COX6A1, LY86, MTHFS, NCKAP5L, ZFP36L1, MYCBP2, TOP2A, GIMAP2, ARHGDIB, ANXA6, CNN2, CSNK1G3, SUSD6, ABHD16A, UFC1, TMBIM1, CCDC88B, SETX, APMAP, CHD2, USF2, RNASE6, GRAMD4, EBI3, ARHGAP45, ZMIZ1, PRPF3, TRPS1, TNFSF13, FAM162A, ASNSD1, MYO15B, UBE2R2, ZNF316, NDFIP1, SYNRG, CDYL, IL18, TGFBR1, SAP18, CLEC4A, SLC38A9, FLI1, DIP2B, SPAG9, DPYSL2, MAP3K5, HCST, DENND4B, GPR141, XPO6, SPRED2, HUWE1, ELMO1, CLTC, CEBPB, WDR6, RREB1, TRIM14, HSP90AA1, HSPA9, BCL2L11, CD99, NCF2, TANK, EXOC3, S100A11, CD70, MZT1, CD48, ZBED1, WDFY2, TPP2, PLA2G15, USP53, AFF2, GLIPR2, EAF1, CDA, C5AR1, ADCY7, SH2B3, CTSB, FMNL2, CCDC69, GATAD2A, RAP2A, ASAP1, STMN1, CREG1, DAB2, CIITA, FLCN, KYNU, CD80, H2AC8, CMTM3, FBXL3, CCR5, TAMALIN, ZNF224, LDAF1, GAS2L3, F13A1, TRIO, AP1S3, LRRFIP2, RAB23, TMOD3, RC3H1, FBXO7, NUMA1, ITGAV, ZBTB10, GNAQ, WDR36, RTN3, CHCHD2, SF3B1, BLVRB, TRPM2, RGL1, NDUFS7, SLC8A1, SLC7A11, CARD6, ITGB2, C12orf57, AKAP9, EVI2B, ITPRID2, ITPR2, S1PR1, CXCL3, CHI3L1, PREX1, CDK4, VEGFA, HERC3, NFATC2, TSC22D3, TLR6, KDM5A, MTHFD2, COPE, MAFB, TNFAIP1, TBC1D2B, IFT38, LNPK, BST2, ELK4, ANKRD17, ALG13, STARD10, EPS15, ITGB1BP1, CLCN5, STON2, LPP, AKAP17A, ATF6B, MYO1G, TNRC18, TFEC, UPF1, CDC42EP3, GNS, PPTC7, NUPR1, ADAM8, BATF3, TMEM59, CTNNB1, VPS35L, SPINT2, LPL, RCC1, UBR4, RABGAP1L, RNASET2, RGL2, STT3A, RASSF5, C19orf53, NEU3, DUSP4, SLC48A1, TOMM20, EXOSC7, DDX21, YBX1, ST14, IL4I1, CLIC2, ALDH1A1, FSCN1, P4HA2, SYNPO2, IGSF21, ATP6V1G1, OGFRL1, SDHA, TRAFD1, WWC3, SCD, LGMN, JUP, SLC7A8, DNAJB11, SLC15A4, SQOR, ATG7, SLC37A2, APAF1, KDM3A, PRPF8, MED12, MITF, MS4A7, NLK, WDFY1, DAPP1, CENPN, LRRC8D, UQCRB, ANKRD33B, MAF, FLNA, NAA50, LAMTOR1, CISH, CTSS, CLEC12A, SLC28A3, STAB1, FNBP4, CD4, VDR, MECP2, TBXAS1, DENND1A, MINK1, ATP6V0A1, GGH, IGFBP4, TCF12, ST13, ZNF638, ABHD10, TNFRSF14, ATP11C, GGA1, LIN7A, BTG1, CLEC5A, SVIL, SAFB, SLC2A8, DENND4C, SUMO3, SRGN, H1-10, CD68, SLU7, MAP3K2, APOL4, RRAS, CLEC7A, PCF11, SLC44A1, SPRED1, SUN2, CARD8, STK24, G3BP2, CDKN2C, OSBPL8, PPT1, EHBP1L1, ZFP36, PTPRG, ILRUN, GDI1, SLC39A9, CERS6, WSB2, CAMSAP1, VAC14, HSPB1, UBXN6, LRCH3, NAIP, TNIP1, GBA1, GPR155, LIMK1, FRYL, NOTCH2, NCKAP1L, TSC22D1, HMGN3, UGGT1, NOTCH2NLC, FLT1, HELZ, IFITM3, ARL4C, ZSWIM8, UGP2, CMIP, TK1, DAZAP2, DCUN1D3, EIF3L, ARAP1, TRIP10, TNNT1, RAB3IL1, OXCT1, VPS13D, SAT1, WDR91, MMP2, CDKN1A, GLIPR1, RBL2, RTN1, PPP2R2A, SOS2, GNPDA1, WDR81, TTYH3, MTF1, CASZ1, MARCO, PLEKHM2, RBM33, AFDN, FAM91A1, SLC15A3, ERCC1, LGALS3, OGDH, PDIA3, CYSTM1, ETNK1, ADA2, DRAP1, NISCH, DOCK5, EZR, PRKRA, HEATR3, MSR1, GPI, TLK1, ALDH16A1, ALOX5, LIMD1, GNPTAB, PALM2AKAP2, CCNI, STK25, IFI30, UNC45A, METAP2, CLN6, EEF2, MILR1, TMEM38B, VMA22, PAN3, ACSL5, ABTB2, JTB, LIMCH1, IER3, ARRDC4, FAM168A, APH1A, PTPRJ, CAST, GLS, NUSAP1, STING1, NIBAN2, L3MBTL4, REEP3, ANAPC13, DBNL, WASHC4, NEMF, APOE, ECE1, IL27RA, ADI1, TNPO2, RHEB, KDM4B, WWOX, H1-2, YTHDC1, ATOSA, CCNB2, TFCP2, ADAMTSL4, RAPGEF2, LAMP3, KARS1, PAFAH1B2, ARFGAP3, IRAK3, TMEM106A, PPP1R21, RIOK3, CTBS, UBL7, CHD8, GLG1, SRSF2, CHMP4B, NAPRT, DOCK10, MAN2A2, CTSL, CYTH4, ZMIZ2, TRIB1, TNFRSF11A, BAG5, LRIF1, SUSD1, H1-5, ATRX, GRK2, OSGIN2, CBFA2T2, REL, CEP55, ENTPD1, CPM, TRRAP, CTSK, GLUL, RASSF4, SNX13, GAS6, RUNX1, SLCO5A1, PLAUR, HIPK1, NELFB, TET2, GFRA2, CRIPT, MAP3K1, ISCU, TMEM45B, COX4I1, S100A9, USP48, CSF2RA, CREB5, FCGR2A, CR1, PPID, CDKN2A, ZNF641, TNS3, CD83, RXRA, SMAD7, RFNG, PTPN12, NAGA, LRCH1, SMARCA4, ARID1A, MAML1, CD81, ASH1L, PNISR, ABHD5, DYNC1H1, AP3D1, CYTIP, RASGEF1B, NCS1, ZNF106, CD200R1, CNOT10, HK2, DUSP3, CEPT1, VANGL1, ARID1B, GID8, C1QA, TPP1, LGALS8, CCNG2, USP32, ARRB2, AMFR, GRN, DMXL1, SUZ12, TLNRD1, CTSD, ZNF362, SMARCA2, FGR, UBR5, ACSS1, IDO1, TRIP12, ATM, LRRK1, PPP1R15A, HERC1, IQGAP1, EIF4A1, MFSD12, CSTB, ACAT2, SNX2, CCSER2, HHEX, MYO1F, RC3H2, TMEM50B, PTTG1IP, NUB1, MOB1A, ABCC5, PPIP5K2, SSR3, GAB2, ARPP19, IQSEC1, HPGD, ITSN2, MGAT4A, PTGS1, CNOT12, PRKACB, NFKBIA, ATP6V1H, PTGR3, GPATCH2L, GPX3, KAT6A, ENTR1, PDCD1LG2, DYM, AKAP11, COLEC12, ZNF264, TRIM24, KLF6, CCT4, STAT2, KDM2B, MNDA, ALAS1, IDH2, TUBA1C, MGLL, ANKFY1, MYADM, NFKB2, BAZ2B, SH3GLB1, GOLGB1, TACC1, HSD17B11, THAP11, LAP3, CSDE1, BIN1, CD209, MFSD1, HSP90AB1, NFE2L2, HERC4, P2RY8, DENND5A, DOCK11, EMC4, EMC10, PHF20L1, CD58, PHLDA3, CAMK1, SLC11A2, LY75, PRKAG2, H2AZ1, UBE2B, PLXND1, KCNMA1, RAB5IF, TUBGCP6, RBM6, NPC2, QKI, WWP1, COL6A2, KIF2C, WDR33, ARPIN, FCER1G, PDIA6, NDUFB9, BRMS1, DUSP10, PLBD1, CLPP, CD86, IFIH1, TMEM150B, BRD1, TPCN1, SLC25A6, VEZF1, SYNPO, LETMD1, UXS1, CYP27A1, ST3GAL5, KCNN4, PHKB, SLC38A2, IFFO1, TIMP1, RAC2, HK3, TYROBP, TAB2, LYST, HMG20B, ANKS1A, MMP12, SELENOP, MCOLN1, SNRNP70, ARHGAP35, EID1, AGAP3, MAN2B1, IVNS1ABP, DBNDD2, UGDH, RASGRF1, CD22, CTDSP1, C5AR2, PARP14, XBP1, ARGLU1, PRKAR2B, RILPL2, TNFRSF10B, DPYD, CTSZ, PDE4DIP, CD274, STX16, ASPM, EPHX1, USP46, AOC1, CCL22, BRI3, NR1H3, OGT, GFPT1, UBD, RACK1, UAP1L1, VPS53, VAMP8, RNF130, CFP, NPL, RAD23A, CD109, YEATS2, MYO5A, DEDD2, IL16, TAOK2, THBD, BLVRA, HSPA1A, TAGLN2, ATP11B, KDM5B, CBX6, ABL1, IRF3, MS4A4E, CBLN3, SAV1, DIP2A, JDP2, ARHGAP30, SERINC1, CRIM1, DCAF10, HM13, SDC2, EGLN1, SLC2A1, PGLS, EMC3, NFKB1, BCL2L2, UBE2E3, UBA7, ARPC1B, ESYT1, RDX, TIA1, NPC1, PDLIM7, SUGP2, UBXN1, GMFG, USP4, NOTCH3, CAPG, ITM2B, DDX5, SIGLEC1, MT2A, SOCS2, ALKBH7, SLC9A1, BIRC3, PSMA7, KIF1B, CLCN7, ARL8A, ANPEP, EPDR1, TNKS, ZCCHC2, TM9SF3, CHID1, DLGAP5, KLHL21, ILF3, APLP2, DDX39B, NDUFB10, NARF, ATF5, CD82, C3, LILRB5, EIF4H, ETV3, NPHP3, LRP1, LMO2, MRC1, EPC1, ATG16L2, SGK1, PLXNB2, TPX2, DDX3Y, TMEM131L, MAPK13, PHC1, PIKFYVE, KIAA0319L, PPP1R9B, PATL1, ANKH, HSF1, TMEM144, FCHSD2, NDUFS8, SLC3A2, BHLHE41, TSPAN4, NEK2, MGST3, CIRSR, PECAM1, UBQLN1, ZZEF1, ARL6IP1, PDE6G, TAF1D, FNBP1, ANXA3, TOMM7, AUH, SLC46A3, TTC7A, PRC1, AGFG1, PRKACA, IGBP1, PDGFB, FNIP2, IFI16, NDUFV1, C3orf18, ANXA5, DHX9, MFNG, SIAH2, LZTS2, PCNX1, CBLB, TLR2, RFTN1, CD44, SYMPK, EPG5, CYP7B1, AHNAK, SDC4, ERGIC3, C9orf78, PDGFC, PPP1R15B, RCBTB2, TRAPPC9, GGA2, MYLIP, HSD17B4, RASA4, GSTP1, TNFAIP2, FCGRT, SOCS1, DNAJC18, SNX29, PIK3CB, ADSS2, NAGK, HDLBP, AVPI1, AHR, FMN1, QSOX1, PFKFB3, OTULINL, FES, ATP13A3, NQO2, LENG8, CALM2, APPL2, PHF1, NDUFA2, S1PR2, LYZ, SLC23A2, SNU13, RBM14, N4BP1, ITGA4, CREBL2, BCAP31, ZMYM3, MFHAS1, TCP11L1, AFTPH, ECM1, DENND4A, CASS4, PBDC1, JAK3, ST3GAL6, SRSF7, PLBD2, SNRPG, PITPNB, CLTA, TIAL1, C1orf162, HECTD1, MICAL2, NT5DC1, COX7C, HAGHL, RAB8B, DAP, MAFG, IL6R, CXCL2, SMARCC2, MGST2, CCNL2, CORO7, ABCA1, PLK3, MPP1, ABCG1, PNRC1, GON4L, ADGRE5, CD74, COX8A, ACP5, PTPRC, UBC, SH3KBP1, LITAF, TOMM34, HIPK3, PLCB2, ANLN, ARL6IP4, NFIL3, DOCK2, IER5, ZFP91, TUBB2B, TMT1A, YBX3, SGPL1, FKBP15, ADAR, DNAAF9, KLHL12, COA8, INSM1, KPNA1, OSCAR, ARHGEF10L, NME2, MYO1E, GPX4, PPP2R1B, EMC7, CSF1, OPA1, CAPN1, TTLL4, TPST1, FGD3, CHCHD10, SELPLG, PLEC, SH3BGRL3, A2M, ARHGEF40, CIAO2B, GNG8, CLDN7, AP5Z1, MS4A6A, ERICH1, KCNQ1, PLCG2, CYBC1, TASL, ABRACL, BASP1, TTK, CHIT1, VPS52, ARHGEF1, SRCAP, ZMAT3, IL1RN, ACTB, ZEB2, NEDD4L, RBM25, UQCRH, SH3PXD2A, BLOC1S1, STT3B, CD84, ADRB2, MOB1B, SELENOW, EHMT1, CAMP, PDLIM4, CARD19, DTNA, MLXIP, METTL9, ANO6, NDUFS3, TRIM47, SLAIN2, RGS1, GNA15, ZNF581, USP9X, PAQR5, SLC9A7, PLP2, ZNF655, EHBP1, TNS1, PCSK5, BIRC6, RELT, HTT, MOGS, TMSB4X, LAGE3, PTGIR, CXXC5, CAV1, OXR1, TENT2, FGFR1, MSANTD3, IL13RA1, SPP1, ARID5B, DNAJC3, NUP98, RNF213, AQP9, TYK2, WDFY3, IGF2R, GBP2, SPIN1, PLK1, RFX5, AGTPBP1, NCEH1, CASP10, ATP6AP1, ZDHHC2, VDAC1, SGSH, PITPNA, TUBB2A, TUT7, FXYD5, MXD1, UNC93B1, OLFML2B, GAB3, AKIRIN1, INPP5B, CNTRL, ALKBH5, FCGR2B, SCAMP2, PLEKHO1, PJA2, COCH, LST1, ZRANB1, ZNF589, ENO1, ACAP3, FUCA2, NDUFAF3, PARPBP, ZNF117, PLPP3, LAPTM5, PNPLA6, USP34, DNAJB9, ATP6V1A, MPEG1, KIAA0930, CDC34, AKAP8L, MCM3AP, C1orf174, ENSA, KLHL6, PLA2G7, GDE1, VIM, PIK3CD, FGL2, CCDC71L, HMMR, ITPR1, WDR37, SH3BP5, CRYL1, PLCB3, STRN3, MACF1, AP1B1, NOTCH2NLB, TUSC2, LONP2, ANKRD13D, IL21R, SLC20A1, SLC38A7, C1QC, MTMR3, TMEM147, FN1, SLC36A1, ABCC1, PID1, BMF, SLC29A1, CDC42BPB, GSAP, PMAIP1, ARHGAP10, PRDX4, MEF2C, CCDC93, RAB31, EEF2K, SPG11, UBP1, ACTR2, ZSCAN26, MREG, CNIH4, ANKRD10, HFE, ANKRD36C, DAPK1, CCL5, B2M, CRLF2, IL7R, ABHD2, CLIP2, POLR2I, RAF1, GSDMB, CKS1B, STARD13, TMEM37, YIF1B, DIPK1A, BIN2, CFDP1, ATP6V1C1, CFD, GATM, PPP3CC, HEXB, PRRC2C, NOP10, TUFM, OTUD4, CEMIP2, FUCA1, FAM20C, CHST11, SNX6, S100A4, TCF4, TNRC6B, PKM, ANKHD1, AP3S1, TMEM123, FNDC3A, ERO1A, CEBPD, PDPN, TMEM86A, ORMDL3, SSRP1, VPS4A, YPEL5, SCN9A, DNAJC5, ZBTB7A, ECH1, KMT2D, CDKN2B, HACD4, SNX10, MYDGF, ZMYND8, CCDC18, ATP6V1E1, CD59, BACC1, RCN3, VPS54, HTATIP2, GASK1B, SDF4, LUC7L3, FOSL2, CHD4, RGS19, FOXK2, CCDC124, WDFY4, TESPA1, TCIRG1, POLR2A, RNASE1, NLRP1, SLC5A3, SPSB1, ARHGEF2, CRTAP, DENND11, MTSS1, KDM5C, CHSY1, DHCR24, SRRM2, HNRNPC, GBP5, TRIM38, OSTF1, ZFYVE16, WLS, ARHGAP25, PGP, GRAMD1A, KDM4C, FOLR2, LAMB2, BMP2K, DST, CD302, GPR132, DUSP6, PLAU, CRKL, KIF11, SESN3, CLIP4, P2RX7, SOD2, AMPD3, ATP10D, GSPT1, GPR183, GAS7, ENTHD1, DELE1, BHLHE40, HSPBAP1, EEF1G, GANAB, NDUFV2, SLC16A3, TMEM109, NLRC4, CELF1, TFE3, LYRM1, BRPF3, PMP22, GINM1, SPR, RHOC, PLXNC1

Column: 12974_2024_3037_MOESM4_ESM.xlsx-3D_co-culture_DEGs_per_cluster-Unnamed_0
Genes (1604): EIF4A1, AP1B1, TNFAIP2, LIPA, BLTP1, FCGRT, LUC7L, SEMA4D, WDFY3, S100A9, WASHC4, CHEK2, GAK, UBR5, NOTCH1, METAP2, ERO1A, FNDC3B, SRGAP2B, OSBPL8, CHD2, DOCK7, MSN, MED22, MAP3K8, ZMYM2, H2AZ1, P4HA1, WARS1, SH3BGRL, KSR1, PRR11, TMBIM1, KLF6, RBM39, SNRNP70, CDC20, NCOR1, SELENOW, CLEC2D, GNPDA1, UCP2, OSCAR, TCF7L2, WDR6, BHLHE41, CD52, CP, ARHGAP27, OXCT1, C1RL, MED15, CALR, OGA, INPP4A, NCAPG2, CD38, AIP, CLASRP, APPL2, ATP6V1E1, STARD10, TMEM59, MLLT10, FUBP1, ANKRD17, AHNAK, BTG1, UBE2C, NFKB2, BHLHE40, GRK2, LTAP1, STMN1, LAPTM5, EDF1, GLTP, LRRFIP1, MINK1, ABCA1, TRPM7, MARCKS, SERPINA1, DUSP3, GPSM3, ARHGEF40, HSD17B11, ECPAS, STX2, CKAP4, ARHGAP15, FAM111B, PLXND1, CKS1B, RSRP1, DELE1, TOP1MT, BPTF, CLEC16A, USP34, AKAP11, STRADA, AP3S1, SPG7, PBX2, ARF1, LSM6, PCSK5, RRAGD, CFP, ACAP3, ARID1A, PAN3, CDK1, TTYH3, ELL, KCTD12, NRP1, SDC4, AKAP8L, PPWD1, CTSL, ZNF358, CRIP1, MTHFR, ETNK1, CREG1, LILRB2, BCL2L2, DMXL1, CIITA, FOXM1, ZNF385A, BDP1, ZNF687, KCTD7, SRRM2, IL1RN, ADIPOR2, SERPING1, IKBKE, CMTM6, LOXL3, MAF, ADCY7, SCARB2, SLC25A36, FTL, TMEM106A, USP33, PRPF39, TTK, GRIPAP1, NUF2, RELCH, MAP3K3, NEK2, SLC31A2, MS4A6A, PRPF3, HEXB, SCD, MXI1, EPN1, CHEK1, SENP6, BIRC6, IGSF6, ICAM3, BLTP2, PCBP2, RPTOR, RGS2, MYBL1, ASXL1, NCAPD2, DCK, SNX3, PTPN22, CCNI, JUND, GLMP, IFI44, NPC2, CNPPD1, TBC1D12, HGS, KPNA2, ATP6V1F, UBR3, ERC1, ARID4A, ASPH, RENBP, PNRC1, CR1, PARP9, ST8SIA4, KIF23, GGA3, GOLT1B, LPAR6, CARD8, SLC38A6, RBM6, DMTF1, CELF1, UBE3C, NDFIP1, TMEM127, LENG8, SSR4, KIF4A, ERP44, CCNA2, RALGDS, CYB5R3, TOP2A, CSTB, GRINA, TMLHE, MCOLN1, FMNL1, IKBKB, CIMAP1B, CDC50A, ACSF3, CENPS, CHP1, ANKRD36B, SDCCAG8, CXCR4, PLXNB2, LILRA6, ZFC3H1, ZSWIM6, RACK1, RGL1, SRSF11, TNFRSF1A, WDR91, SIGLEC1, YTHDF2, NCF4, INPP5B, SELPLG, PRNP, IL6ST, CKAP2, KMO, CHI3L1, HK2, STAG1, CBLB, HSP90B1, NOP10, REV1, DDX17, FTH1, CRTAP, AVL9, TPP1, APC, MYDGF, DUSP22, FLCN, SLC9A1, KAT6B, CRYBG3, ARHGDIA, SH3PXD2A, SYK, TMEM38B, SNX6, MYL6, AGPAT2, RHOA, HNRNPA2B1, GPR137B, SUN2, YIF1B, CENPA, TPP2, H2AX, BRD1, NR1H3, CCDC88A, LHFPL2, BCAT1, PNISR, CDK5RAP3, ADPGK, DOCK10, REL, GTF3A, CTSA, THOC1, UBE2D1, PCMTD2, SLF2, CCNB2, ENG, HAVCR2, SYF2, IDH1, EVA1B, GLRX, XPO1, C5AR1, CALCOCO1, CD37, CALM3, MAP1LC3B, TREM1, CXCL16, CNDP2, RNASE6, PCLAF, TAP2, RERE, PHC2, KAT6A, CDT1, CORO7, FOLR2, TIMP2, AMPD3, MYO1E, RNASEK, NDUFV2, CPD, PILRA, ESCO2, IFNGR1, RIC1, WDR81, SELENOO, EXOC3, KDM5D, BEX3, S1PR2, CD209, NCF1, NET1, TCERG1, NR3C1, SDR39U1, ZSWIM8, FCGR1A, IGFBP4, SLC35F6, ITSN2, TRIP12, SLC37A2, PRC1, PDGFC, LTB4R, ARHGAP26, POLR2I, ATRX, ZKSCAN8, KDM5B, ZNF292, CXCL8, POLI, TMEM86A, TCF4, TST, TRPS1, IRS2, PRKAR1A, CYBA, CDK13, KMT2D, DIP2A, GATM, KDM5C, LY6G5B, USP15, PCGF2, FBP1, RCBTB2, FAM111A, RNASE1, MGST3, CDC42SE1, BAZ2B, LMNB1, SCAMP4, CENPF, FEN1, SURF4, PHF20L1, ATXN7, TNNT1, LGALS3, ABCA6, ATP5F1D, F11R, SNX5, SETDB1, RAP2B, SLC9A9, CST3, HIPK3, GAB3, ZFAND5, GIPC1, ZC3H4, NRP2, AKT1S1, CTNND1, ENTPD1, PARP8, NLRP3, LRP1, NCAPG, ABCC3, STAT2, NDUFB10, SLC11A2, HERC3, LSS, ANKRD44, AP2S1, HMGB2, FRMD4B, FCER1G, KIDINS220, ZNF516, CYBB, AKAP10, SSH2, RAB5C, DLG4, SAP25, G0S2, CYBRD1, RNPEPL1, HIPK2, AQP9, MARCO, LILRA5, CLASP2, SLC38A7, DIS3L2, SDHB, COX4I1, LZIC, ADAM8, LRCH3, ZCCHC2, AFG2A, HSPA8, ENO2, SHCBP1, DDOST, FAM20C, MFSD1, RAD51AP1, NUPR1, C19orf38, SELENOF, UBE4B, MYADM, FCGBP, PCED1A, DOCK4, ATP9B, GNS, S100A10, CTSH, PRCP, PPP6R2, ZNF644, U2SURP, PPP1R21, PCBP1, TIAL1, RASSF5, IL4I1, AKIRIN1, ABHD12, IL2RG, S100PBP, ENTPD4, BTAF1, GINM1, HSPB1, NAGK, PARPBP, FYRD1, KHNYN, CAST, RNH1, SLC7A8, SLC5A3, DEPDC5, SPI1, CDC16, GTSE1, EVI2A, ATOSA, AP2A2, C9orf72, RBP1, ZC2HC1A, TMSB10, SCO2, TMEM37, TNK2, LTBP3, CDC42SE2, C2CD5, MYO9B, USF1, CYBC1, GPCPD1, ARL4C, CCR1, CBFB, COTL1, STXBP5, VAMP3, MID1IP1, ANKRD10, RIN2, RTN3, PHF1, AAMP, YWHAZ, DCUN1D3, PSD4, SUPT7L, MON2, MIF, LYST, ANKRD13D, COG4, ARHGEF2, UAP1L1, ARHGAP10, ALDH2, A2M, DCPH1, CNTRL, LFNG, TXNDC12, TMEM183A, TNIP1, PIM1, COX7C, ARHGEF10L, TNRC18, CHCHD2, ABCD1, CMKLR1, ATP5MC2, UTY, ATG16L2, SAPCD2, GLS, BACH1, HNRNPLL, SPG21, TRA2B, EIF4G3, RNF13, CCDC14, LMBRD1, ARMH3, KIF15, DENND4A, ARID5A, IRF3, RILPL2, KIF11, GPR141, C1QC, VASP, CCNB1, GSAP, CEBPD, KIAA0232, SCAMP2, HMOX1, OTULIN, TAF1D, ACP2, DDX3X, LILRB1, PTTG1, ZNF394, SLC3A2, DPYD, ZEB2, SMARCA4, CEPT1, MKLN1, NUP85, RUNX1, BIRC5, SYNRG, PGS1, AGRN, CEBPB, LILRB5, CAPZB, ULK4, AIF1, SLAMF8, RAPH1, CYB561A3, SLC7A7, UHRF1, NINJ1, STAB1, UBR2, PHYKPL, NISCH, SPARC, ZZEF1, RHBDD2, FNBP4, LAMTOR1, KIFC1, SYMPK, CDCA2, SOCS3, SUGP2, DVL3, PPARG, COG7, PFN1, MARK3, WNK1, SLC22A15, INTS11, FLOT1, DEF6, S1PR1, IL10RA, COMMD10, WDFY4, GAPVD1, TYMP, TMEM258, IGFLR1, CAPZA2, CNN2, PMP22, DENND11, CDCA5, LST1, TRIO, IL3RA, RABGGTB, COG3, AKAP17A, TTC14, GSK3A, USP25, EIF1B, TIMP1, INTS4, DDHD1, FUCA1, CTSZ, VEGFB, MRC1, ROMO1, EVI2B, TCEAL8, GPSM2, ADAM9, CFD, ADAM28, ARHGAP35, EXOC4, ATP8B4, CDV3, COPS2, PSMB10, ARHGAP21, N4BP2L2, MACF1, SPAG5, RASA2, TRNT1, HTT, GBGT1, KIF13A, NEMF, ZNF467, MT2A, SLC36A1, ADAP2, RASA4, MCEMP1, RHOBTB3, ADSS2, TNRC6A, HELZ, LRCH4, CTSD, PLBD1, PLTP, THBS1, KLHL2, ARFGAP1, DNMT1, RAF1, ZNF638, TPD52L2, ATM, TBC1D15, WDR70, SP140L, CPVL, VIM, LGALS1, LCP1, TMEM176A, TLN1, LRRK1, FCHO2, GALNS, DDX60L, SPAG9, NDUFC2, IFITM10, FPR2, ORMDL1, RNF31, GBA2, CENPH, ARHGAP45, RELT, RAD51B, APAF1, ARHGAP4, ANXA1, CTSS, ZBTB48, INCENP, TMT1A, CD300LF, NSMCE1, ACE, GPX4, SRI, TYK2, UBA7, FMNL2, B2M, HROB, COMT, AP3B1, ENOSF1, CCNL2, RABGAP1L, ANAPC7, CSTF3, BUB1B, SIRPB2, TAF7, ATP6V0C, FXYD5, SF3B1, COG1, TMED7, CTSC, FHIP2B, PHKB, RBM25, TRRAP, SPC24, CD80, SLFN11, LGMN, SET, CCDC88B, SGSM2, GTF2H2, WDR11, CD55, GABARAP, CTBS, EZH1, SORT1, MERTK, TCN2, S100A11, TK1, PILRB, INPPL1, ICAM2, VCAN, IRF5, ZMAT2, BLVRA, MYSM1, NT5C2, YIF1A, KCNMA1, DONSON, UXS1, GOLGA7, GGNBP2, SLC26A11, SPN, TXNL1, EDC4, TMEM219, EXOC6B, USP40, ADORA3, FAM120B, ATP5F1A, GLUL, ZBTB25, CLEC4A, HUS1, HMMR, FUS, CELF2, FAM107B, GLIPR2, VAMP8, SETX, CDKAL1, PDIA6, SWAP70, UBE2D3, TFCP2, STT3B, HMBOX1, HNRNPH3, CAPRIN2, DMXL2, PCBD1, NF1, CEP55, NMD3, EIF3M, RBM5, WWP1, CHKA, JMJD1C, TROAP, MYO1F, RABAC1, TP53INP1, VNN1, ABCC5, RASA1, POLR2H, CLEC7A, PTK2B, TAGLN2, NUDT1, RASSF4, ARAP1, BSG, SUCNR1, TENT2, SH3BP2, MROH1, NFAT5, ARFIP1, ARL6IP5, RHOT2, SBNO2, LTA4H, C3, SENP3, ALOX15B, SAFB2, OAZ1, CD300A, SNX29, LDHB, GCA, XBP1, NUP205, DAPK1, SDCBP, PBRM1, ECM1, PIK3R6, ARL17A, LDB1, MBD2, LUC7L3, EP300, CTDNEP1, ANO6, PTTG1IP, RABGAP1, TANGO2, ELK4, RAB31, USP19, FCAR, UBA52, OLFML2B, TPX2, PCGF3, CDKN3, YBX1, RC3H2, SPATS2, THBD, NPLOC4, VEGFA, MPP1, TXNIP, TIA1, MTPN, MZT1, WASHC1, ATP5F1E, FN1, CHTOP, IRAK3, DSC2, VPS45, ACTG1, IGFBP2, SPG11, CKAP2L, CLCN5, NCK1, REEP3, CAMTA2, CCL13, JAK2, SNX13, GLIPR1, WDR33, TMEM176B, ASPM, DNAAF9, NFX1, CCDC69, MEGF9, ACSL4, TMEM71, TGOLN2, ACTB, VPS52, TRA2A, DUSP1, ADAMTSL4, ZNF655, ZSCAN26, MMP2, ZNF552, SKP1, UQCRB, CNBP, SEM1, SERPINB9, ANXA2, MKRN1, SGSH, SRGN, IER2, PRAM1, NDC80, CD9, CENPE, SOD2, LYZ, PABPC4, ENO1, IVNS1ABP, CREBZF, CCT4, STK24, CENPU, EMP3, MEA1, ASH1L, UBE2R2, KIF14, KCTD9, HERC1, ZDHHC20, GOLGB1, CHST2, NCF2, GPR155, BTBD19, TTLL4, LZTR1, GCHFR, CALU, RXRB, INTS3, ITGB2, CREBL2, RUBCNL, ZNF783, RSRC2, CLK4, QRICH1, LPP, CCDC159, THOC7, ARHGAP18, CHMP4B, VNN2, CLN8, RAB11FIP1, ALPK1, SDC3, MAPK13, BST2, SLC8A1, CENPN, CD82, COMMD6, C11orf68, BCL2A1, FNDC3A, EHBP1L1, BRPF3, RCN3, PEBP1, ERICH1, NSD3, RBM33, MPC2, NXF1, EIF3L, BRD10, SMIM20, MSR1, CDA, TUBGCP6, MYO15B, G3BP2, CD63, SETD3, GYPC, TFEC, LAMB2, EFHD2, LYSMD2, ABHD5, PAXBP1, QPCT, CD53, ANAPC16, SLC38A10, ALOX5AP, PCF11, UBE2S, KDM7A, TNKS, ZNF117, CH25H, AGO4, ALOX5, SLC2A3, INTS8, ARHGEF1, KLC1, SERF2, TNFAIP3, JUNB, BUB1, SOS2, OPN3, PKN2, RRBP1, AKR1B1, DEPDC1B, FBXO38, FAM133B, ATP13A1, ARGLU1, DPP7, DLGAP5, OLR1, DDX5, IFNAR2, SNAPC3, ANLN, RB1, PIK3CB, SLC11A1, TRAM1, IKBKG, ANKRD36C, SERINC1, SLC18B1, ITGAM, STX6, SNCA, TMUB2, LAPTM4A, SLC46A1, EWSR1, WSB1, SERTAD2, RPRD2, TTC17, NUSAP1, TRAPPC9, RGCC, TEP1, RGL2, TRAPPC10, PDCD4, DARS1, WWOX, UQCR10, EPC1, ADAM10, TMEM236, S100A6, AEBP2, SIPA1L1, CSTA, C1QA, METTL9, VENTX, MS4A4E, AMDHD2, PPDPF, PLP2, HOMER3, PRDX6, ERCC6L2, GM2A, CNIH4, KDM2A, PI4KA, ADGRE5, HNRNPDL, RAB27A, DNAJA2, DENND3, CSF1R, AURKA, RNF135, PRXL2A, APLP2, SAV1, CD93, AK4, ZNF580, LILRA2, CD163L1, TRPC4AP, RNF213, DAB2, AKT3, ACADVL, YTHDC2, GBP2, ATG7, YIPF3, MLKL, RAB13, RCOR3, DIDO1, BCL10, MGLL, GMIP, APBB3, PRP4K, CCL23, FGD2, ATP6AP1, SPCS1, UQCC1, SVIL, TGM2, RBM14, STAU2, SETD5, CBFA2T2, ALG13, ISCU, ZNF141, C18orf32, SCARF1, MAFB, GOSR2, LAMP2, HCST, ZMYND8, NDUFB9, AGTRAP, CYTIP, KANSL3, GPI, SLCO2B1, NPHP3, WDR82, IRAK1, GON4L, NLRP1, UBE3A, VMP1, FLOT2, CSF2RA, EEF2, LAMTOR4, PEPD, ANAPC4, BASP1, ZRANB2, ZDHHC8, TSPAN3, PIKFYVE, OGT, EVI5, DEPDC1, SREBF1, KDM2B, CFLAR, TACC3, AKAP13, TET2, VPS13B, FGD4, SGK1, KIF20B, HVCN1, GALK2, DPP8, KMT2B, PHF3, VPS9D1, DDX39B, NOP53, ATG4B, ANXA5, TNS3, CSDE1, AAK1, F13A1, RAP2A, GTF3C3, RUMY3, IL17RA, SERPINB1, COP1, GIGYF1, DNMT3A, TMEM147, STK17B, KIFC3, AGPAT4, USP4, S100A4, INTS1, NDUFB7, ZNF589, INTS6, NUMA1, VPS8, ARHGAP11A, PPP1R11, CA2, FOXP1, GPATCH2L, NBPF26, BRI3, PDK1, ADGRE3, TSPAN4, PSPC1, AASDHPPT, XRN1, NCOR2, CTSB, CD48, PTDSS1, ANP32B, ATP6V0D1, KANSL1, SEC62, COL23A1, CD74, ZFP36L1, L3HYPDH, GPX3, KDM5A, STX16, NABP1, GGA1, EIF3H, SLC44A1, RIPK2, KIAA0930, TNIK, TOMM7, MAN2B2, SFT2D1, ZGPAT, CDKN2D, WDSUB1, PFDN5, ERCC3, KIF20A, SSH1, RNASE2, SH3KBP1, CPNE3, CBX3, STAC, RASSF3, FMN1, COXFA4L3, SRSF5, AMBRA1, RNPC3, MKI67, CLTA, PPT1, KIF1B, MSANTD3, EXOC1, KDM4C, PRR12, PGD, SMC4, CHST11, ZDHHC21, EIF2A, ARHGEF3, KMT2C, CSAD, GID8, ITGB5, MYO18A, RPN2, CLEC12A, FAM193B, DCTN1, FNBP1, KRIT1, SEL1L3, CREM, NPL, ADD3, GTPBP2, CCNL1, CEP120, HEXA, CXCL5, TUBB, STT3A, KIF2C, EHMT1, HERC4, PLCB2, DISC1, FCGR2B, RAB7A, EIF1, SELENOP, DOCK2, ELOB, UPK3BL1, BLVRB, PSTPIP2, IGF2R, TBC1D2B, STX11, TOMM34, GPR34, EPHX1, KDM3A, SUMO3, ABCD4, IL10RB, FGD3, CD68, PER3, DAZAP1, FOS, TMEM45B, PDE4DIP, C1orf162, FPR3, CYP27A1, OSGIN2, CD44, CFL1, ZFYVE26, SLC31A1, SCP2, SRSF7, PLA2G7, MPHOSPH9, TGFBI, TSPO, NOTCH2NLC, PLD3, GGH, HSD17B14, LITAF, TREM2, NCOA4, CFDP1, TTLL5, IFI6, PARVG, CIRBP, PPIB, IPO9, QKI, NAIP, TCF25, IMMP2L, ITGAL, HNMT, CD151, EEF1G, UBXN11, CLEC2B, ELF1, IFITM3, GSTO1, EREG, SGO2, RBM8A, TYMS, ARL15, ACAD11, RAC2, ASAH1, LGALS8, AFDN, CDKN2C, TXNDC5, TAF10, FAM162A, AKAP9, PLK1, RASSF1, PLAUR, DCAF8, P4HB, KDM4B, DENND4B, USP48, BBLN, TNFRSF14, ITM2B, NAA10, PPP2R5A, ARHGAP9, CD59, PLA2G4C, IFFO1, ITPR2, MCFD2, VMO1, CAMLG, GRAMD4, TRABD, SART3, SLC12A6, CYTH4, C5AR2, CSNK2A2, TCIRG1, CKS2, TMOD2, PNN, VPS13C, DOCK5, CDCP1, SMIM14, ZNF316, CLEC4E, ZWINT, LY86, DDX46, ASCC3, TBL1XR1, FHIP1B, METTL17, GPR183, GIT2, CCND3, FUCA2, NDRG1, HECTD4, CLDN7, MKNK1, POGZ, LACC1, NAGA, EIF4EBP2, LRRK2, CCNT2, ADI1, NLK, SH3TC1, TYROBP, CIT, MAT2A, PARP14, ARID4B, ANKH, C1QB, UPP1, PYGL, RRM2, PPP1R12C, MCL1, UNC13D, MPEG1, RUBCN, GLYCTK, ZBTB1, TMC6, CD163, YEATS2, CYTH1, CAB39, ATAD2B, BEST1, MITF, CD276, LYN, SZRD1, KLRG1, HSPA6, SMAP2, HK3, FER, PBK, IRAK4, GNAQ, P2RY6, DIAPH1, UBL3, C19orf25, NOTCH2NLB, SIN3B, ARL6IP1, LAMP1, SULF2, PPIP5K2, PTMS, TMEM63A, GABBR1, ITGAX, WDFY2, NKTR, ARRDC1, ATN1, MCM3AP, CCL2, MAD2L1, SLC6A6, TMEM259, PTAR1, UBR4, EIF4B, CKLF, TIMM10B, LYPLAL1, DUSP10, HCK, NBEAL2, TRIM38, EPAS1, ANKS1A, CD300E, ASF1B, GPNMB, EAF2, MEF2A, AHRR, ANKRD12, RRAS, MCRIP1, VSIR, S100A8, IGBP1, UBE2J1, PTPN12, FES, ANKHD1, VPS53, SNX10, ZNF33A, DENND1A, TNFRSF1B, ZFYVE16, PCNX1, MDM4, POLR2L, TMSB4X
